Paper: PMC5922319
Source: Rummagene, which extracts columns of genes from supplementary tables. Genes are given as human symbols even where the study used another organism, and not in the table's order.

Column: 12864_2018_4652_MOESM1_ESM.docx-1-UCSC_RefGene-Name
Caption: instruments is provided elsewhere [42]. Sociodemographic data are presented in the supplement (Additional file **1**)  Text. The Supplementary Text includes supplementary information with respect to methods (mediation analysis), a description of the differentially methylated genes, Figure S1. (Mediation Modell according to Baron & Kenny, 1986), Figure S2. (Birth weight dependent on maternal smoking status), Table S1. (General characteristics of study sample), Table S2. (Single marker p-values of the SNPs at the ITGB7 locus), and Table S3. (Top differentially methylated CpGs (FDR<0.05; adjusted BMI instead of parental height)). (DOCX 76 kb)
Genes (19): RNF157, FRMD4A, HGF, ATP9A, PDZD7, MYO1G, CYP1A1, ZNF536, UNC45B, GFI1, MAFF, HOXB9, CACHD1, TFEB, HOXB7, SAMD3, CNTNAP2, PIM1, AHRR

Column: 12864_2018_Article_4652.nxml--UCSC_RefGene_name
Caption: of 30 CpG sites showed significant differential methylation in the smoking subgroup (see Table **2**)  Top differentially methylated CpGs (associated with maternal smoking after correction for multiple testing)GFI1AHRRPIM1TFEBSAMD3; SAMD3MYO1GCNTNAP2MIR548F3;CNTNAP2FRMD4AITGB7CYP1A1UNC45BRNF157
Genes (11): MYO1G, RNF157, GFI1, UNC45B, AHRR, ITGB7, TFEB, FRMD4A, CNTNAP2, PIM1, CYP1A1
